Paper: PMC3821583
Source: Rummagene, which extracts columns of genes from supplementary tables. Genes are given as human symbols even where the study used another organism, and not in the table's order.

Column: ijms-14-19731.nxml--Molecular_target
Caption: in this setting. However, irradiation sensivity still remains the way forward for the future. **Tables 1**  Oncogenes in PDAC: genetic aberration percentual and typeEGFRVEGFKRASBRAFAKT2MYBIGF-1RMMPsHedgeoghm-TORMEKCOX-2
Genes (8): EGFR, BRAF, VEGFA, KRAS, MYB, PTGS2, AKT2, MAP2K7
